Paper: PMC11251365 (part 1 of 8)
Source: Rummagene, which extracts columns of genes from supplementary tables. Genes are given as human symbols even where the study used another organism, and not in the table's order.

Column: 12864_2024_10573_MOESM1_ESM.xlsx-b_GEN_IDs-TES_Saddlebrown
Genes (91): ABCC2 ABLIM1 ADK ADO ADRB1 AKAP14 ANTXRL ANXA11 AP3M1 ARHGAP22 ATRNL1 BICC1 BLNK BMS1 CABCOCO1 CALHM2 CCDC6 CH25H CNNM1 CSGALNACT2 DLG5 DNAJC18 ENO4 ENTPD1 EXOC6 EXOSC3 FAM149B1 FAS FBXL15 GHITM GPRIN2 GRIFIN IDE KAZALD1 KCNMA1 KIF11 LDB3 LRIT1 LRIT2 MMS19 MRPL43 MSRA MYOF NANOS1 NAPEPLD NRAP NRBF2 NRG3 OGDHL OPN4 PAPSS2 PDCD11 PKD2L1 POFUT4 POLL POLR3A PPIF PSD PYROXD2 R3HCC1L RASGEF1A RBP3 RPS24 RRP12 RTKN2 SEC31B SESN2 SFR1 SH2D4B SHLD2 SLC25A22 SLC35G1 SLC68A1 SORBS1 SORCS1 STAMBPL1 STN1 SUFU SYNPO2L TFDP2 TLL2 TLX1 TUBGCP2 VSTM4 WASHC2C WBP1L WDFY4 XPNPEP1 ZDHHC6 ZNF488 ZRANB3

Column: 12864_2024_10573_MOESM1_ESM.xlsx-b_GEN_IDs-TES_Paleturquoise
Genes (101): ACRBP AGPS AIMP2 ANKRD13A ARL3 BCL2L10 BLMH CACFD1 CAPZB CCDC181 CCNG2 CDKAL1 CHFR CMTM3 CMTM6 COMMD2 COPB2 COPS5 CRLF3 CSNK1G1 CSPP1 CWC15 CWC27 CX3CR1 DNAI1 DNAJA1 DNAJB8 DPYSL5 DYNC2I2 DYNLT2B ENDOD1 ERICH3 FAM13A FAM174C FAM8A1 FGFR4 FNDC11 GK GPR180 GPS1 GRAMD1C GREM1 GTF2B HACD1 HOXC6 IER5L IFNGR2 IFT140 IMMP1L KARS1 KIF24 LEKR1 LMLN MAB21L3 MED27 MORN5 MTMR4 MTX3 NCF2 NDUFS4 NECAP1 NMNAT3 NOLC1 NR2E3 NRDC NT5C3A ODF1 OTUD7A OVOL1 PARVB PDCD6 PELO PEX6 PNPT1 POLDIP2 PPRC1 QRICH1 RAB11B RAB18 RIOK1 RMP64 RNF220 RSPH3 SLC30A6 SUCLA2 SUSD3 SYNC TCAIM TENT5C TEX36 THRA TMEM167B TMEM81 TSPAN13 TUBB UBE2D2 UBE2W USP38 WBP2NL WDR82 ZNF706

Column: 12864_2024_10573_MOESM1_ESM.xlsx-b_GEN_IDs-TES_Orangered3
Genes (27): APOLD1 ARC ASS1 ATF3 CCN1 CCN2 DUSP1 EGR1 EGR4 FOS FUBP3 FUNDC2 GEM ITCH JMJD6 JUN NR4A1 NR4A3 OTUD1 PNN PTRH1 RHPN1 SLC27A4 SNN SWI5 U2SURP USP20

Column: 12864_2024_10573_MOESM1_ESM.xlsx-b_GEN_IDs-TES_Cyan
Genes (171): ABCB1 ADAR ADARB2 AFF1 AHRR ALDH5A1 ALG6 ANKIB1 ANKMY2 ANKRD33B ANKRD66 ANLN AOAH ARHGAP21 ARL5B ARMC3 ARPC5L ARPP21 ASB4 ASNS ATOX1 ATP2C1 ATPSCKMT ATXN1 AVL9 BLOC1S5 BPHL CAPN7 CCDC126 CCDC127 CCNY CCR9 CDCP1 CDH12 CFAP69 CHN2 CIDEA CLEC3B CMTM8 CNDP2 COXFA4 CPNE4 CREB5 DGKB DLX5 DNAH11 DPH3 DTNBP1 DYNC2I1 EEF1E1 EGFR ELP4 EPB41L4B EPDR1 ESYT2 EZH2 FAM221A FBLN5 FBXL7 FOXQ1 FYCO1 GK5 GMDS GMNN GPD1L GPLD1 GPR139 GRB14 HDAC9 IGFBP1 IGFBP3 INO80C KAT2B KBTBD2 KCNH8 KIAA1217 KIF13A KIF5B KRIT1 LANCL2 LARS2 LMX1B LRRC3B MAK MALSU1 MASTL MCUR1 MIOS MPP7 MRPL3 MRPL32 MRS2 MTPAP MYRIP NEK11 NKIRAS1 NOD1 NPHP3 ODAD2 OTULIN OXSM PAK1IP1 PATL2 PAX1 PAXIP1 PFKP PITRM1 PLPP7 POMGNT2 PPP1R9A PTER PTPRN2 RALBP1 RAMP3 RANBP9 RBM33 RBM48 RELCH RFTN1 RGS20 RIPOR2 RPA3 RPL15 RPP38 RPP40 RPSA RSU1 SCIN SEC22B SEH1L SEMA3D SGCE SGO1 SKAP2 SLC25A40 SLC39A12 SLC6A19 SNX10 SNX19 SOSTDC1 SRI SSTR3 STEAP1 STK17A SYCP2L TDP2 TERT TFAP2A THSD7A TIMM21 TMEFF1 TMEM108 TMEM196 TMEM42 TMPPE TOP2B TPK1 TRAK1 TRDMT1 TXNDC5 UBP1 VPS41 VPS50 VSTM2A VWDE WDR37 WIPF3 WRNIP1 YAE1 ZDHHC3 ZNF438

Column: 12864_2024_10573_MOESM1_ESM.xlsx-b_GEN_IDs-TES_Lightgreen
Genes (125): ABCC9 ACSS3 AGK AMDHD1 AMIGO2 ANKRD26 ANKRD54 ANO4 APPL2 ATXN10 AVPR1A BICD1 CAPRIN2 CAPS2 CBLL1 CCDC134 CCDC146 CCDC71L CD36 CELSR1 CFAP54 CHPT1 CHST11 CNTN1 CPED1 CPSF6 CRADD CREB3L2 CRELD2 CRY1 CTTNBP2 CYREN DEPDC4 DHTKD1 DMC1 DUS4L EFCAB10 ERGIC2 ETFBKMT EVX1 FAABTP FGD6 FGF23 GALR3 GCAT GSAP GTSE1 GUCY2C HAL HDAC11 HELB IL26 INTS13 IQUB KCNA5 KIN KRAS KRR1 LDHB LIN7A LRRIQ1 LTA4H MAPK12 MATK MED21 MLC1 MOV10L1 MYBPC1 MYNN NAGA NAV3 NDUFA6 NDUFB2 NOL12 NTF3 NUP50 ORC5 PAQR8 PDXP PDZRN4 PHYH PIK3CG POC1B POLDIP3 PPFIA2 PPHLN1 PPP1R3A PRDM4 RASSF3 RECQL RESF1 RPAP3 RRP7A RXYLT1 SGSM3 SLC26A4 SLC26A5 SLC2A13 SLC37A3 SNRPF SNU13 SOCS2 SSBP1 ST7 STMP1 STYK1 SVOPL SYCE3 SYPL1 TAFA5 TBK1 TCP11L2 TM7SF3 TMBIM4 TMEM117 TOMM22 TRMU TTC38 TUBGCP6 VEZT WNT16 WNT2 XRCC6 YIPF7 ZCRB1

Column: 12864_2024_10573_MOESM1_ESM.xlsx-b_GEN_IDs-TES_Skyblue
Genes (132): ADAMTSL5 ADM APC B4GALT7 BDP1 BPNT2 BRD10 CA14 CBX4 CD47 CDYL CEP55 CFAP43 CILK1 CITED2 CNTRL CORO6 CRAMP1 CRLF1 CUL3 DBNDD2 DCP2 DDX6 DNAAF5 DONSON DYNC2H1 DYRK3 FAM120A FAM162A GDI2 GFUS GLI1 GOLGA4 GRK3 GTPBP3 HSD17B10 HTT IBA57 ICE1 IFT56 IGSF6 IL10RB JUND KDM3B KDM5A KIAA1328 KIF15 KIF3B KLHL7 KNDC1 LETM1 LIX1L LPIN2 LRRC59 LUZP1 MAP3K2 MCAM MCPH1 MDH1B MFAP2 MICAL3 MRPS9 NCBP3 NDEL1 NETO1 NIFK NPTXR NR5A1 NSMAF OSGIN2 P3H4 PBRM1 PCBP4 PCM1 PCP4 PDE7A PER2 PIK3R4 PIM1 PNPLA8 PPIA PPP2R3B PPP6R3 PTGR1 PTPN4 RAB6A RBM12B RECQL5 RETREG1 RFX3 RIC1 RIPOR1 RNF10 RNF24 RORA RREB1 SAP18 SCAMP3 SCGN SCN2B SECISBP2L SGSH SHOC1 SLC35D4 SLF2 SMARCA1 SPATA13 SPEF2 SYTL4 TAF1C TASOR TEF TENM4 TEX11 TFCP2L1 THYN1 TMCC1 TMEM131 TOR4A TPM2 UBXN2B USP24 USP40 VCPIP1 VIRMA VPS13B VPS35L XPNPEP2 XPOT YPEL1 ZNF507 ZNF518A

Column: 12864_2024_10573_MOESM1_ESM.xlsx-b_GEN_IDs-TES_Brown4
Genes (42): ADAMTS9 ADSL ANAPC5 ASB15 CBY1 CD9 COG5 DENND2A ERP27 FOXRED2 GMEB1 GRIP1 GXYLT1 IRAK4 LLPH LMOD2 LSMEM1 MET MICALL1 MKRN1 MON2 NELL2 NFAM1 NR2C1 NRCAM PARVG PDE6H PDZD11 PLBD1 PMPCB PYROXD1 RGSL1 RIC8B SYT10 TAB1 TAFA2 TMEM121 TMEM140 TOM1 TSPAN12 TWF1 WEE2

Column: 12864_2024_10573_MOESM1_ESM.xlsx-b_GEN_IDs-TES_Coral2
Genes (34): AMN1 ARHGEF5 CCT2 CHADL CHRM2 EEA1 GSG1 HEBP1 HEPACAM HMGA2 IFRD1 IFT27 IRAG2 ISX KIAA0930 L3MBTL2 MAPK11 MTERF2 NT5DC3 NUP37 PAWR PLEKHA1 POLR3B PPM1H PTPRQ RAB19 RELN RFX4 SERHL2 SLC25A17 SLC35E3 SMIM30 TRIM33 WIF1

Column: 12864_2024_10573_MOESM1_ESM.xlsx-b_GEN_IDs-TES_Yellow4
Genes (29): ANHX CABIN1 CABP1 COQ5 DDT DDX51 DEPDC5 FBXW8 GGT5 GNAZ GUCD1 KLHL22 MLEC MSI1 PISD RAB36 RNF185 RNFT2 RSPH14 SFI1 SIRT4 SMPD4 SNRPD3 SRRM4 STX19 TPCN1 TRIAP1 TSPAN7 UNC119B

Column: 12864_2024_10573_MOESM1_ESM.xlsx-b_GEN_IDs-TES_Darkslateblue
Genes (39): AGBL2 ALDH6A1 ANKRD9 ASMT BDKRB1 C1QTNF4 CAPN3 CHID1 CPSF2 EHD4 ERH FMNL3 FOXG1 FUT8 GALC GANC GJD2 GPR68 IFT43 ITPK1 IVD KCNK10 KIF26A MAPK8IP1 MOK NKX2-1 PDE3B PGAP4 PLEKHA7 PLEKHG3 PRG2 PRORP RPS6KL1 SERPINA10 SLC10A1 TP53I11 TSPAN32 WDR25 ZFYVE19

Column: 12864_2024_10573_MOESM1_ESM.xlsx-b_GEN_IDs-TES_Thistle1
Genes (41): ACADSB BLOC1S4 CALB1 COBL DARS2 DNAAF11 DNAH5 FBXO22 FIGNL1 FSCN2 GCM2 GJD3 GPR141 HUS1 IMPA2 INSIG1 KCNB2 KCNG2 KCNK9 KCNS2 KLF6 LAMA1 MCM4 METTL4 MLX MRPL15 MRPS28 MTFR1 MTRR MTURN NFATC1 NKAIN3 PAXBP1 POP1 PRELID3A RBFA SBSPON SMCHD1 TG THUMPD3 TRAPPC8

Column: 12864_2024_10573_MOESM1_ESM.xlsx-b_GEN_IDs-TES_Black
Genes (246): ABCB9 ABHD5 ABI3 ACER1 ACTL6A ADORA2B AMOT ANKRD49 APOO ARL6IP5 ARL8B ARL9 ASZ1 ATG4B ATP13A1 ATXN2 AVPR1B B9D1 BCL9 BLOC1S2 BNIP2 BRCA1 BTBD1 BTF3L4 CAAP1 CALM2 CCNE2 CDC45 CDCA7 CHAC1 CHUK CNEP1R1 CNIH1 CNPY1 COIL COL7A1 COMMD6 COX7A2 CPPED1 CRTAM CSAD CUL2 DBF4 DCUN1D2 DEK DHFR DIPK1A DLD DMWD DNAAF10 DPY19L1 DTX3L DYNLL2 EIF1AX EIF3M EIF4EBP3 EME1 ERMP1 EWSR1 EXOC1 FAM114A1 FAM193B FBXL20 FFAR4 FGF18 FKBP6 FLII FNDC5 FNTA FRRS1L GATA1 GCC2 GCGR GLT8D1 GNAI1 GPN1 HAUS8 HDHD2 HELLS HMGB1 HMGB2 HNRNPA2B1 HNRNPAB HNRNPLL HPSE2 HSD17B4 HTR1A HVCN1 IL18BP ING3 INPP5A IQGAP3 ITK JMJD4 KCNJ6 KDM2A KLHL8 LBR LCORL LDAF1 LRRC4 LSM3 LSM6 LURAP1L MARCHF5 MDFI MED20 MED30 MEI4 METAP2 METTL9 MINDY3 MKKS MMP17 MPP2 MRM2 MRPS17 MSH6 MXI1 NAE1 NALF1 NBR1 NDFIP2 NDUFAF5 NKAIN1 NOM1 NPR2 NPTX2 NSUN3 NUDT19 NUP43 OAZ1 ODC1 OIT3 PABPC1L PAIP1 PARL PARP1 PBK PCMTD1 PDE6C PGM2 PHLDA3 PIP4P2 PLA2G12A PLBD2 PLCD1 PLCD3 PMS1 POLD2 POU2AF3 PPP1CB PPP1R10 PPP2CA PRR15L PTBP2 QRSL1 RAB3C RAB8A RAD51AP2 RFK RNF13 RNF17 RNF41 ROBO3 RRM2 RSL24D1 RUVBL1 SCAF11 SEC61A1 SELENOF SEPHS1 SF3A1 SGCG SHB SIK3 SIKE1 SLBP SLC16A1 SLC30A7 SLC66A2 SLF1 SMARCC2 SMIM20 SMU1 SNX4 SNX5 SPAG1 SPPL2A SRP14 SSC4D ST13 STAMBP STK39 STRA8 SUB1 SUPT5H SYAP1 SYVN1 TBC1D15 TBCA TDRD1 TDRP TEAD3 TEKT4 TELO2 TEN1 TFEB THUMPD1 TLDC2 TM9SF2 TM9SF3 TMEM14A TMEM178B TMEM74B TMEM87A TMEM9B TTC27 TTC7B TUBGCP5 TUSC3 TXNL4A TYMP UBAC2 UBAP2L UBE2M UMPS VMA21 VMP1 VPS33A VPS35 WDR12 WDR36 WDR91 WNT1 WWOX XRCC2 YIPF4 YWHAB YWHAQ ZC3H7A ZFHX3 ZFTRAF1 ZMPSTE24 ZMYND19 ZNF609

Column: 12864_2024_10573_MOESM1_ESM.xlsx-b_GEN_IDs-TES_Pink
Genes (227): ABRAXAS1 ABTB3 ACSL4 AGO2 AK2 AKAIN1 AKAP11 AMT ANGEL1 ANKFY1 ANKRD27 APBA1 APPBP2 AREL1 ASB7 ASCL4 ASPNAT ATP5F1D ATP8A1 ATR ATXN1L BBX BRICD5 BRIP1 BTBD6 CAMKMT CAPN5 CARD11 CASD1 CBARP CBX6 CCDC158 CCDC59 CCM2L CCNO CD24 CDC123 CDC7 CEMIP2 CHD1L CHRNB3 CIAO1 CNKSR1 COG7 COL17A1 CPNE8 CRYBG3 CUL4B DCUN1D3 DCUN1D4 DECR2 DGKE DHX8 DRC1 DYRK4 E2F7 ECHDC3 ECHS1 EDA EGR3 ELFN2 ENAH EPHA2 ERBB4 ERI1 FAM199X FAM217B FAM234B FAM81A FBXO30 FEZF2 FGF19 FOXC2 FOXO6 FRS2 GADD45B GAN GATC GGA2 GMCL1 GNA13 GPHRB GPRC6A GRHL2 HAUS3 HID1 HPS3 HS3ST4 HSPA2 HTATSF1 HTRA1 ICA1 IGSF21 IKZF2 INPP5B KBTBD11 KBTBD8 KCTD2 KRTCAP2 KTN1 LACC1 LARP6 LBX2 LMNB1 LRIG2 LRIG3 MAGI3 MAP3K4 MAP3K7 MAPK8 MAPK9 MAPRE2 MARCHF8 MARCKSL1 MATCAP2 MCM3AP METTL21C MIER2 MIER3 MLANA MLLT1 MSX1 MTA1 MYCL NCF4 NDUFV3 NEK9 NFXL1 NHSL1 NKX2-4 NMS NTNG2 PACS2 PARD6A PCGF6 PDAP1 PDZK1 PHTF2 PLEKHA8 PLEKHF2 PLGRKT PNLDC1 POLA1 PPM1F PRR7 PRRT3 PRXL2C PSD3 PSMD8 PTP4A1 PWP2 PYCR3 R3HCC1 RAB5C RAC1 RAP1GAP RBPMS2 RC3H2 RCOR1 REM1 RLIM RPL39 RPRD1B RSBN1 SAMD7 SARDH SBK1 SCML2 SCNM1 SETX SFMBT2 SH2D4A SH3BGRL3 SHMT1 SLC15A2 SLC25A38 SLC39A10 SLC45A1 SLC75A1 SLCO4A1 SMC3 SNX30 SPECC1L SPG21 SPOUT1 SPPL2B SPRN SRGN SSTR2 ST8SIA6 SULF1 SYT3 TAF1 TBX22 TENM3 TFRC TGFBR1 TJP1 TLK1 TMEM125 TMEM144 TMEM168 TMEM245 TMEM37 TMEM39A TMEM67 TMSB4X TNRC6A TPPP3 TRAPPC9 TSEN54 TTLL1 TUBA1A UBAP1L UPRT VPS53 WBP4 WDR19 ZBED4 ZBTB41 ZBTB43 ZER1 ZFAT ZFPM1 ZNF185 ZNF644 ZNF654

Column: 12864_2024_10573_MOESM1_ESM.xlsx-b_GEN_IDs-TES_Lightyellow
Genes (123): AKIP1 ANO1 APIP ASCL3 BBOX1 BDNF BMAL1 BRSK2 CARNS1 CAT CCDC32 CCDC34 CCDC86 CCND1 CEND1 CHKA CHST14 CHURC1 CLP1 CNTF COPB1 CYB561A3 DENND2B DENND5A DHCR7 DNAJC24 DRC11 DTYMK ECT2 EEIG1 FEN1 FRMPD1 FRY FTH1 GAL GAS2 GRSF1 HIPK3 HOXB4 IGHMBP2 INS INSC IPO7 IRAG1 KCNA4 KCNQ1 KIAA1549L KIF18A KNL1 LPXN LRRC57 LSP1 MAJIN MARK3 MECR MED19 MEOX1 MICAL2 MMP23B MOB2 MRPL16 MUC2 MYO15A NADSYN1 NAT10 NDUFV1 NELL1 NLRP3 NUCB2 NUP160 OSBPL5 OVCH2 PAPOLA PATL1 PMCH POLD4 PPFIA1 PPFIBP2 PRPF19 PTDSS2 PTPRJ RAB15 RAD9A RIC8A RMDN3 RND2 RNF141 RRAS2 SAAL1 SCMH1 SCUBE2 SDHAF2 SEL1L SERGEF SH2D5 SIRT3 SKAP1 SKI SLC17A6 SLC67A1 SNAP23 SNRPB SPIRE2 SSRP1 SWAP70 SYT7 TADA2A TEAD1 TIGD5 TIMM10 TMEM258 TMEM60 TNNT3 TPH1 TRPM5 TSPAN4 TUB UEVLD UNC93B1 USH1C VPS37C XKRX ZFYVE16

Column: 12864_2024_10573_MOESM1_ESM.xlsx-b_GEN_IDs-TES_Darkorange
Genes (102): ACOD1 AKNA APOF ARHGAP15 ARHGAP30 ASIC1 B2M C1QB C1QC CALHM6 CCL17 CD14 CD2 CD3E CD40LG CD44 CD6 CD74 CETN2 CHRNG CMPK2 COTL1 CPTP CRABP2 CSF1R CSF2RB CSF3R CTSB CTSS CTSZ DDN DOCK8 DOK1 EPSTI1 FCER1G FGF2 FYB1 GPR160 GPR174 GPR18 GPR183 GPR34 GPR65 GTF2IRD1 IFI30 IFI6 IFIH1 IL2RB IL7R IRF1 IRF5 IRF8 ITGB2 KCNJ2 KIFAP3 KLHL6 LAG3 LAPTM5 LCP2 LFNG LIME1 LYN MAFB MPEG1 MYO1F P2RY2 P2RY6 P2RY8 PEAK3 PLD4 PLEKHA2 PSAP PTAFR PTGER4 PTPN6 RAC2 REP15 RGS18 RHBDF1 ROR1 RSAD2 SASH3 SERPING1 SH3BP1 SH3BP2 SLC25A36 SMG9 SPI1 SRC STARD8 STING1 SYNGR3 TBX21 TGFBI TIPE1 TLR2 TLR4 TNFRSF25 TOB1 TREM2 VCAM1 YTHDC2

Column: 12864_2024_10573_MOESM1_ESM.xlsx-b_GEN_IDs-TES_Blue
Genes (2241): A1CF A4GNT AACS AANAT AARS1 AASDH ABCA3 ABCB6 ABCF1 ABCG4 ABCG8 ABHD17A ABHD18 ABHD8 ABI1 ABI2 ABL1 ACACB ACAD11 ACAD9 ACE ACER3 ACKR2 ACLY ACO2 ACOT8 ACP1 ACP2 ACTC1 ACTL10 ACTR10 ACTR5 ACTR8 ACVR2B ACVRL1 ADAM8 ADAMTS12 ADAMTS13 ADAMTS17 ADAMTSL1 ADCY2 ADCYAP1 ADGRB2 ADGRF5 ADGRG1 ADGRG3 ADGRV1 ADIPOR1 ADM2 ADNP2 ADRA1A ADRA1B ADTRP AEBP2 AFAP1L1 AFF3 AGAP3 AGBL1 AGMAT AGO3 AGPAT2 AGRP AIFM3 AK4 AKAP1 AKAP10 AKAP13 AKAP17A AKAP7 ALDH4A1 ALK ALKBH1 ALKBH3 ALS2 AMACR AMER3 AMHR2 AMZ1 ANAPC10 ANGEL2 ANGPTL1 ANK1 ANKDD1A ANKK1 ANKRD1 ANKRD12 ANKRD13B ANKRD13C ANKRD24 ANKRD29 ANKRD33 ANKRD34C ANKRD35 ANKRD37 ANKRD52 ANKRD55 ANO3 ANO9 ANXA2 ANXA7 AP3M2 AP3S1 AP3S2 AP5Z1 APBA3 APBB1IP APLF APLP2 AQP2 ARB2A AREG ARF1 ARFGAP1 ARFGAP3 ARFIP1 ARHGAP19 ARHGAP39 ARHGAP5 ARHGEF10 ARHGEF16 ARHGEF2 ARHGEF28 ARHGEF3 ARHGEF33 ARHGEF37 ARHGEF39 ARID3C ARID4A ARL1 ARL14EPL ARL15 ARL6IP4 ARMC10 ARMH4 ARPP19 ARRB1 ARRDC1 ARRDC4 ARSK ARV1 AS3MT ASB12 ASB13 ASB2 ASB3 ASCL1 ASIC3 ASIC4 ASTE1 ASXL1 ASXL2 ATAD2 ATCAY ATE1 ATF6 ATF7IP ATG13 ATG16L1 ATG2B ATG4A ATMIN ATN1 ATOSA ATP10B ATP11B ATP12A ATP1B3 ATP2A1 ATP2B1 ATP4A ATP5F1A ATP5PD ATP5PO ATP6AP2 ATP6V1B1 ATP6V1B2 ATP6V1E1 ATP6V1G1 ATP8B2 ATP9A ATRIP ATRN ATXN7 AVEN AXIN1 AZI2 B3GNT5 B4GALNT3 B4GALNT4 B4GALT6 BACE2 BAIAP2 BAIAP2L2 BAZ2A BBS10 BBS12 BBS2 BCAR1 BCAR3 BCAS1 BCCIP BCKDHB BCL2A1 BCL2L14 BEGAIN BEND3 BEND5 BEST3 BICD2 BIN2 BIRC7 BLOC1S6 BLTP3B BLZF1 BMP2K BMPR1A BNC1 BNIP3L BOD1L1 BOK BOP1 BORA BORCS5 BPGM BRCA2 BRD9 BRF1 BRI3BP BRINP1 BRIX1 BRPF3 BRS3 BSN BTF3 BTG4 BUD31 C1D C1QTNF6 C5 C8B C9orf72 CA12 CA6 CACNA1B CACNA1D CACNA1E CACNA1G CACNA1S CACNG2 CACNG5 CACUL1 CACYBP CAD CALHM4 CALML4 CAMK2B CAMK4 CAMP CAMTA1 CANT1 CAPN9 CAPRIN1 CASK CASKIN1 CASP9 CASS4 CAST CASTOR2 CAVIN1 CAVIN4 CBX1 CBX7 CBY2 CCDC117 CCDC137 CCDC142 CCDC152 CCDC167 CCDC187 CCL19 CCNB3 CCNI CCNL1 CCNT1 CCSER2 CCT3 CCT4 CCZ1 CD101 CD109 CD247 CD2AP CD34 CD4 CD40 CD7 CD80 CD83 CD86 CD96 CD99L2 CDC37L1 CDC42EP3 CDC42EP4 CDC50A CDCA2 CDH10 CDH15 CDH22 CDHR1 CDIP1 CDK19 CDK5RAP2 CDK7 CDK9 CDKN1C CDKN3 CDON CDYL2 CEBPG CEL CELF1 CELF2 CELF5 CELF6 CELSR2 CENPL CENPP CENPQ CENPT CENPU CEP170 CEP290 CEP63 CEP76 CEP95 CERS4 CERS5 CETN3 CFAP144 CFAP161 CFAP298 CFAP300 CFAP57 CFAP97 CFDP1 CHAD CHCHD1 CHCHD7 CHD2 CHD3 CHD5 CHGB CHIC2 CHM CHMP2A CHMP2B CHMP6 CHORDC1 CHRDL1 CHRNA10 CHRNA2 CHST12 CHST7 CHSY3 CIB1 CIB2 CIB3 CIBAR1 CIDEC CIMAP3 CISD1 CKAP2L CKAP4 CLDN1 CLDN14 CLDN16 CLDN20 CLIC5 CLIP1 CLPTM1L CLVS1 CLVS2 CMC4 CMPK1 CNGA4 CNN2 CNOT8 CNTNAP1 COG1 COG3 COL13A1 COL23A1 COL27A1 COL2A1 COL8A1 COL9A3 COMMD4 COPS7A COPS8 COPS9 COQ4 CORO2B CORT COX19 COX6C CPA6 CPB1 CPB2 CPEB1 CPEB2 CPLX3 CPM CPNE2 CPNE7 CPNE9 CPO CPSF4L CPT1B CRACD CRACDL CRACR2B CREB3 CREBZF CRLF2 CRYBA2 CRYZ CRYZL1 CSF3 CSMD2 CSNK1G3 CSRP2 CSTB CTBP1 CTDP1 CTH CTNNA2 CTNNBIP1 CTNND2 CUL1 CUX2 CXCR4 CXXC5 CYP2W1 CYSRT1 DACH2 DAG1 DALRD3 DAP DAPP1 DAZL DCAF12 DCAF6 DCBLD1 DCHS1 DCK DCLK1 DCLK2 DCST1 DCST2 DCSTAMP DCTD DCTN6 DCUN1D5 DDX4 DDX41 DDX47 DDX52 DDX54 DDX56 DEGS2 DELE1 DENND10 DENND1A DENND2C DEPDC1 DEPDC1B DERA DERL2 DESI1 DESI2 DGKD DHRS7 DHRS9 DHX16 DHX33 DIAPH3 DIO3 DLAT DLEC1 DLG2 DLG3 DLGAP3 DLX4 DMGDH DMRT2 DMRT3 DMTN DNA2 DNAAF3 DNAAF4 DNAH17 DNAH7 DNAJA2 DNAJB12 DNAJB14 DNAJB5 DNAJB9 DNAJC15 DNAJC16 DNAJC2 DNAJC21 DNAJC28 DNAJC5 DNER DNMT3B DOCK11 DOCK3 DPH2 DPP9 DPY19L4 DPYSL4 DRAM2 DRD2 DRD5 DRP2 DSCAM DSE DSG4 DTWD1 DUOXA2 DUSP12 DYM DYNC1LI1 DYNC2LI1 DYNLT1 E2F5 EAF1 EAF2 EBF3 EBI3 EBNA1BP2 ECE2 ECI1 ECSCR EDAR EDC3 EDF1 EDRF1 EEF1A1 EFHD1 EFNA3 EFNA5 EFNB2 EGFL6 EHMT1 EIF3F EIF4A3 EIF4B EIF4E1B ELAC1 ELAPOR1 ELAVL1 ELL ELMO3 ELOC ELOF1 EMILIN2 EML1 ENC1 ENDOG ENGASE ENPP1 ENTPD3 ENTPD5 ENTPD6 ENTPD8 ENTREP3 EPB41 EPB42 EPC1 EPG5 EPHB3 EPHX1 EPHX4 EPPK1 EPS15L1 EPYC ERCC6 ERCC6L ERCC6L2 ERICH6 ERLEC1 ERMARD ERN2 ERO1A ERO1B ERP44 ETAA1 ETFB ETS2 ETV5 EVI2A EVPL EXOC3 EXTL2 EXTL3 F2 F5 F8 FABP5 FAF1 FAF2 FAM110A FAM163B FAM167A FAM168B FAM187A FAM204A FAM20C FAM222A FAM234A FAM3D FAM78B FANCE FANCG FANCM FARP1 FASLG FASTKD1 FASTKD3 FBLIM1 FBN1 FBN2 FBXL16 FBXL5 FBXO2 FBXO28 FBXO3 FBXO4 FBXO41 FBXO47 FBXO9 FBXW4 FBXW7 FCHO2 FCHSD1 FEM1C FERD3L FETUB FGD4 FGF12 FGF16 FGF20 FGF4 FGFR1 FHOD3 FIBCD1 FICD FIGN FIP1L1 FKBP3 FKBP8 FKTN FLAD1 FLCN FLNC FLOT1 FLT1 FLT4 FMN2 FMNL1 FN3KRP FNDC4 FOSL2 FOXA2 FOXD3 FOXF1 FOXF2 FOXK2 FOXL2 FOXO4 FRMD7 FRMPD3 FRRS1 FRS3 FSBP FSCN1 FSHB FSIP2 FUCA1 FUT9 GABBR2 GABRA4 GABRB1 GABRP GABRR3 GADD45G GAK GALE GALM GALNT13 GALNT18 GALNT2 GALNT5 GAPVD1 GARS1 GASK1B GATA3 GATAD2A GBGT1 GCDH GCG GCNA GCNT2 GCNT4 GDAP1L1 GDF1 GDNF GDPD1 GDPGP1 GEMIN2 GEMIN4 GEMIN5 GEMIN8 GFER GFI1 GFM2 GFPT1 GGCT GGCX GGNBP2 GGPS1 GGT7 GHR GID8 GIN1 GINS1 GIPR GLCCI1 GLCE GLDC GLE1 GLIPR1 GLIS3 GLOD4 GLRA1 GLT8D2 GLUL GMPPA GMPR GNA11 GNAL GNAS GNB3 GNPDA2 GNRH1 GOLM1 GOLPH3 GOLT1A GOLT1B GOPC GOSR1 GPALPP1 GPATCH1 GPBP1 GPC5 GPD2 GPNMB GPR119 GPR171 GPR179 GPR37L1 GPR50 GPR52 GPR75 GPR87 GRAMD2A GRAP GRAP2 GREB1 GREM2 GRHPR GRIK3 GRIK4 GRIN1 GRIN2B GRIN2D GRIN3B GRK7 GRM8 GRTP1 GRXCR1 GSDME GSTCD GSX1 GTF2E1 GTF2I GTPBP2 GTPBP4 GTPBP8 GUCA1A GXYLT2 GZF1 HABP2 HACL1 HACL2 HAPLN1 HAUS1 HBE1 HBEGF HCN1 HCN4 HDGFL3 HDHD5 HEATR1 HEMGN HES4 HGF HGS HIF1AN HIKESHI HIP1R HIPK2 HMCN1 HMCN2 HMG20A HMGCR HMGN5 HMGXB4 HMX2 HNF1A HNRNPH3 HNRNPK HOMER1 HOMER3 HOOK2 HOOK3 HORMAD1 HOXA11 HOXB3 HOXC12 HOXD10 HOXD3 HPCA HPD HPS6 HRH2 HRH3 HS3ST2 HS3ST5 HSCB HSD17B3 HSF2BP HSP90AA1 HSPA14 HSPB3 HTATIP2 HTRA3 IAPP IARS2 ICMT ICOSLG ID4 IER5 IFI35 IFRD2 IFT20 IFT52 IFT57 IFT74 IFT80 IFT81 IGFALS IGSF10 IGSF11 IGSF9B IKBKB IKZF1 IL11RA IL17B IL18 IL18RAP IL1RAP IL22RA2 IL31RA IL4R IL6 ILRUN IMPG2 INIP INKA2 INO80B INSIG2 INTS12 INVS IPO8 IQCB1 IQSEC1 IREB2 ISL1 ISOC1 ITFG1 ITGA2B ITGA8 ITGB1BP2 ITGB8 ITM2C ITPKB ITPR3 IWS1 IYD JAKMIP3 JAML JAZF1 JMY JOSD1 JUP KANK1 KANSL2 KANSL3 KAT2A KATNA1 KATNAL2 KCNA2 KCNAB1 KCNC1 KCNC2 KCNC4 KCND3 KCNH1 KCNH6 KCNIP2 KCNK1 KCNK2 KCNN1 KCNN3 KCNQ3 KCNQ4 KCTD10 KCTD9 KDM3A KDM5B KERA KIAA0232 KIAA0319 KIAA0753 KIAA1143 KIAA1671 KIAA1755 KIF21B KIF2A KIRREL1 KLF10 KLF11 KLF4 KLF8 KLHL20 KLHL30 KLHL33 KLHL34 KLHL38 KLHL4 KLHL41 KMT5A KNOP1 KNTC1 KPNA3 KPNA7 KRI1 L2HGDH L3MBTL1 LACTB2 LAMB4 LAMC2 LARP7 LAYN LBH LBX1 LCA5 LCMT1 LCMT2 LCOR LCP1 LDLRAD3 LEP LEPR LETM2 LETMD1 LGALS3 LHFPL2 LHX8 LIMA1 LINS1 LITAF LITAFD LLGL2 LMBRD2 LNP1 LOXL3 LPAR1 LPAR2 LPAR5 LPCAT1 LRGUK LRIG1 LRIT3 LRMDA LRP8 LRRC1 LRRC10B LRRC14B LRRC18 LRRC28 LRRC43 LRRC4C LRRC56 LRRC8B LRRCC1 LRRFIP2 LRRK1 LRRN4 LRRTM1 LRSAM1 LRTM2 LSM11 LSM14A LSM8 LTO1 LUC7L LUC7L3 LURAP1 LVRN LYRM7 LYRM9 LYSMD2 LYSMD3 LZIC LZTFL1 LZTR1 MAD2L1BP MADCAM1 MAF1 MAFA MAGI1 MAGOH MAGT1 MAIP1 MAML3 MAN1B1 MANSC1 MAP1S MAP2K6 MAP3K13 MAP3K14 MAP3K7CL MAPDA MAPK14 MAPK15 MAPK8IP2 MAPK8IP3 MAPKAPK3 MAPKAPK5 MARCO MARVELD2 MARVELD3 MAST1 MAST3 MAU2 MAVS MBIP MC1R MCC MCCC2 MCM8 MCOLN2 MCTP2 MCTS1 MDK MDM2 MEA1 MEAF6 MECOM MED26 MEF2A MEF2B MEGF11 MEIKIN MELK MEP1A MERTK MESD METAP1D METTL13 METTL6 MEX3D MFAP3 MFRP MFSD1 MFSD12 MFSD2B MGAT5B MGST3 MIEF1 MIF4GD MIMS2 MINAR2 MIS18A MITD1 MMAB MMGT1 MMP11 MMP15 MMP7 MMRN1 MOCS2 MORN4 MOV10 MPG MPND MPP4 MPRIP MPV17L MRAP2 MRPL21 MRPL35 MRPL37 MRPL39 MRPL47 MRPS18A MRPS2 MRPS27 MRPS30 MRPS35 MRPS5 MRRF MRTFB MSH3 MSH4 MST1R MTCL1 MTCL3 MTHFD1 MTHFD2 MTIF3 MTM1 MTMR12 MTMR14 MTMR3 MTNR1B MUC5B MUC6 MXD3 MXD4 MYBL1 MYBL2 MYBPC2 MYEF2 MYG1 MYH9 MYLIP MYLK2 MYO15B MYO18A MYO19 MYO1A MYO3A MYO5B MYO9A MYOT MYOZ1 MYOZ2 MYT1 MYZAP N4BP1 NAA15 NAA60 NACAD NAIF1 NAMPT NANOS3 NAPG NARF NCAN NCAPG2 NCAPH2 NCBP2 NCF1 NCKIPSD NCOA5 NCOR2 NDNF NDRG1 NDST2 NDUFA5 NDUFA7 NDUFB5 NECAB2 NECAB3 NECTIN4 NEFL NEIL1 NEK6 NENF NET1 NEURL2 NEUROD2 NEUROD6 NEUROG1 NF2 NFKB2 NHLRC4 NHSL3 NIM1K NIT1 NKIRAS2 NKX1-2 NKX3-2 NKX6-2 NLE1 NLGN3 NLRC5 NLRX1 NME1 NME9 NMI NMNAT1 NMNAT2 NMRK2 NMUR1 NNT NOL10 NOL11 NOMO3 NOP14 NOVA1 NPBWR2 NPDC1 NPEPL1 NPHP4 NPR1 NPS NPTN NR1H3 NR2C2 NR3C1 NR6A1 NRIP2 NRIP3 NRXN3 NSA2 NSFL1C NSG2 NSL1 NSUN6 NTAN1 NTMT2 NTRK3 NUCLEOLIN NUDT12 NUDT14 NUDT2 NUDT4 NUDT9 NUFIP1 NUFIP2 NUMA1 NUP155 NUP205 NUP35 NUP42 NXN NXNL2 NXPH1 NXPH4 NXT2 OARD1 OAT OBI1 OBSL1 OC90 OCSTAMP OGA OGFOD2 OGFOD3 OLA1 OLAH OLFM3 OLFM4 OLFML2A OMG OMP ONECUT3 OPRD1 ORC2 ORC6 OSGEP OTC OTOL1 OTOS OTUD3 P2RY12 P2RY14 P3H3 P4HB P4HTM PABPC4 PACRGL PAF1 PAFAH1B2 PAK6 PAM PAOX PAPPA PAQR5 PARG PARK7 PARVA PAX3 PAX5 PAX9 PBLD PC PCDH11X PCDH12 PCF11 PCGF3 PCIF1 PCMTD2 PCNX2 PCSK1 PCSK5 PCSK6 PCYT2 PDC PDCD5 PDCD6IP PDCD7 PDCL PDE12 PDE1A PDE6B PDE6D PDE8B PDHX PDIA6 PDK3 PDK4 PDLIM1 PDLIM7 PDP1 PDSS1 PDZD7 PDZD8 PEAR1 PEBP4 PEPD PER3 PERCC1 PES1 PEX11A PEX2 PEX26 PEX5L PFAS PFKFB3 PGGT1B PGK1 PGLYRP2 PGM1 PGM5 PGPEP1L PGRMC2 PHAX PHF1 PHF12 PHF13 PHF14 PHF19 PHF20L1 PHF21A PHF6 PHKB PHLDA2 PHLDB1 PHLPP2 PHRF1 PHYHIP PHYKPL PICK1 PIEZO1 PIGC PIGO PIGS PIGV PIGX PIK3C3 PIK3IP1 PIK3R5 PINK1 PIP4K2A PITHD1 PITX2 PJA2 PKD1L2 PKDCC PKNOX2 PKP2 PKP3 PKP4 PLA2G1B PLAC9 PLAGL1 PLAGL2 PLB1 PLCB2 PLCD4 PLCE1 PLCH1 PLEK PLEK2 PLEKHM1 PLEKHM2 PLEKHM3 PLEKHN1 PLIN1 PLK1 PLPP3 PLPPR1 PLXDC2 PLXNA2 PMAIP1 PMEL PNKD PNKP PNPLA4 PODXL2 POF1B POFUT1 POGLUT1 POLB POLD1 POLR2F POLR3H POLRMT POP7 POPDC1 POU2F3 PPARGC1B PPCS PPEF2 PPIC PPID PPM1J PPOX PPP1R16B PPP1R3D PPP2R2A PPP2R3A PPP3CB PPP3R1 PPTC7 PRAG1 PRAM1 PRC1 PRDM1 PRDM13 PRDM16 PRDM6 PRDX3 PREB PRELID3B PREP PREX1 PRG4 PRICKLE1 PRIMA1 PRKAA1 PRKAB1 PRKCA PRKCB PRKCH PRKCQ PRKCSH PRKD3 PRKG2 PRKRIP1 PRLHR PRMT8 PROB1 PROCA1 PRPF3 PRPF4 PRPF6 PRPH PRPSAP2 PRR11 PRR16 PRRC1 PRTG PSD2 PSIP1 PSKH1 PSMA3 PSMC3 PSMC3IP PSMD10 PSMD12 PSMD5 PSMG2 PSPH PTBP3 PTCD2 PTGFR PTPN12 PTPN13 PTPN23 PTPRCAP PTPRG PTPRS PTPRT PTPRZ1 PTX3 PUM3 PVALB PWWP2B PWWP3A PXN PXYLP1 PYGL QARS1 QPCT R3HDML RAB11FIP5 RAB1A RAB21 RAB27A RAB32 RAB33A RAB34 RAB3A RAB41 RAB44 RAB5IF RAB7A RAB9B RABGAP1L RAD1 RAD23B RAD51C RADX RALY RAN RANBP3L RAP2C RARB RASA1 RASAL1 RASAL2 RASD2 RASGRP1 RASSF1 RASSF10 RASSF8 RB1CC1 RBM11 RBM12 RBM43 RBM7 RBP1 RBP2 RBPMS RBSN RCC2 RD3 RDH10 RDH8 REEP3 REEP4 REL RELL2 REPS1 RERE REV3L REXO1 REXO4 RFC4 RFESD RFX7 RGMB RGP1 RGR RGS11 RGS12 RGS7 RGS8 RGS9 RHBDD1 RHBDF2 RHBDL1 RHBG RHCG RHEX RIPK4 RIPOR3 RIPPLY2 RIT1 RITA1 RMC1 RMND5A RNASEH2A RND3 RNF114 RNF122 RNF168 RNF180 RNF182 RNF19A RNF20 RNF207 RNF212 RNF222 RNF38 RNF43 RNFT1 RNH1 RNPS1 ROGDI ROPN1L RPAP1 RPL36A RPP14 RPP25L RPS6KA1 RPUSD2 RRN3 RRP15 RSBN1L RSKR RSL1D1 RSPO4 RSPRY1 RSRC2 RTN4RL2 RTRAF RUNDC1 RUNDC3B RUNX3 RUSC2 RWDD2A RWDD4 RYBP S100P SACK1H SACM1L SAMD10 SAMD11 SAMD3 SAMD8 SAP30 SAPCD2 SAR1B SAXO6 SBDS SC5D SCAF8 SCAMP1 SCAPER SCARA5 SCN4B SCN8A SCNN1A SCNN1B SCRN2 SCRN3 SCYL2 SDC4 SDE2 SDF4 SDHAF4 SEC11A SEC62 SECISBP2 SEMA4A SEMA4B SEMA5A SEMA6A SENP8 SEPTIN12 SEPTIN2 SEPTIN3 SERBP1 SERINC1 SERINC2 SERINC4 SERPINB12 SERTAD4 SETD9 SETDB1 SFSWAP SFXN3 SGK2 SGPP2 SH2B2 SH2D1A SH3GL2 SH3GLB1 SHC2 SHF SHISA5 SHISA8 SHISAL2A SHLD3 SHROOM4 SIGMAR1 SIK2 SIN3A SINHCAF SIRAL1 SIRAL2 SIRT1 SIRT7 SIX2 SIX4 SIX6 SKIC8 SKOR1 SLAIN2 SLC10A2 SLC11A1 SLC12A2 SLC14A1 SLC15A5 SLC16A2 SLC16A4 SLC16A5 SLC16A7 SLC1A7 SLC20A1 SLC25A13 SLC25A16 SLC25A19 SLC25A28 SLC25A3 SLC25A44 SLC26A1 SLC26A6 SLC27A5 SLC2A12 SLC2A6 SLC30A3 SLC33A1 SLC35B3 SLC35B4 SLC35D2 SLC35F1 SLC35F4 SLC36A4 SLC37A4 SLC38A10 SLC38A3 SLC39A1 SLC39A11 SLC39A3 SLC39A8 SLC39A9 SLC3A2 SLC43A3 SLC44A2 SLC45A3 SLC46A2 SLC49A3 SLC4A5 SLC4A8 SLC52A3 SLC6A17 SLC6A20 SLC6A4 SLC71A1 SLC9A8 SLC9A9 SLCO2B1 SLCO3A1 SLCO4C1 SLCO5A1 SLIT1 SMAD2 SMAD5 SMARCAL1 SMARCE1 SMC4 SMC5 SMCR8 SMG7 SMIM13 SMIM15 SMIM3 SMIM33 SMIM35 SMIM8 SMNDC1 SMOX SMTN SMURF2 SMYD1 SNAP47 SNAPC3 SNAPC4 SNCAIP SNED1 SNORC SNRK SNRNP35 SNRPA SNTA1 SNTB2 SNX17 SNX21 SNX24 SNX25 SOCS7 SORCS3 SOS1 SOST SOWAHB SOX14 SOX8 SP3 SP6 SP9 SPAG5 SPAG8 SPARCL1 SPATA16 SPHK1 SPHKAP SPINK4 SPO11 SPON1 SPON2 SPOP SPRY3 SPRYD7 SPSB3 SPSB4 SRCIN1 SRD5A3 SREK1IP1 SRF SRGAP3 SRP68 SRPX2 SRR SRSF10 SRSF11 SRSF4 SS18 SS18L1 SSH1 SSH3 SST ST3GAL4 ST3GAL6 ST6GAL1 ST6GALNAC3 STAC3 STARD4 STARD9 STIL STK11 STK11IP STK25 STK3 STK32A STK35 STK36 STOX2 STRADA STRAP STRBP STS STX17 STXBP4 SUN2 SUPT7L SUPV3L1 SURF4 SURF6 SUSD2 SUZ12 SV2A SV2B SVIL SVIP SYDE2 SYK SYMPK SYNDIG1 SYNGR1 SYNPR SYT14 SYT8 SYT9 SZRD1 SZT2 TAB2 TACC1 TACC2 TACSTD2 TADA2B TAF13 TAF3 TAF5 TAF6 TAF8 TAL2 TALDO1 TANC1 TANK TARBP2 TARS1 TATDN3 TAX1BP1 TAX1BP3 TBC1D14 TBC1D16 TBC1D2 TBC1D20 TBC1D24 TBC1D25 TBC1D4 TBC1D9B TBL1XR1 TBPL1 TBX10 TBX18 TBX20 TBX3 TBXT TCF15 TCF20 TCF25 TCF3 TCIRG1 TCP11L1 TCTA TDO2 TDRD5 TECTA TEDC1 TENT4A TENT5B TEX55 TEX9 TFEC TFIP11 TGIF2 THAP4 THBS4 THOC5 THRB THSD7B TIAM1 TIGD4 TIMM9 TIPRL TJAP1 TK1 TLE4 TLK2 TLX2 TMC3 TMCO4 TMED8 TMEM116 TMEM128 TMEM131L TMEM132C TMEM132D TMEM147 TMEM151B TMEM154 TMEM161A TMEM170A TMEM170B TMEM171 TMEM175 TMEM183A TMEM184A TMEM184B TMEM184C TMEM185A TMEM192 TMEM200A TMEM200C TMEM203 TMEM214 TMEM215 TMEM218 TMEM254 TMEM259 TMEM260 TMEM266 TMEM267 TMEM268 TMEM271 TMEM38B TMEM40 TMEM41A TMEM41B TMEM79 TMEM98 TMPRSS13 TMPRSS15 TMPRSS4 TMPRSS6 TMPRSS7 TNFAIP1 TNFAIP8 TNFRSF13B TNFRSF13C TNFRSF1A TNFRSF9 TNFSF13B TNFSF15 TNK2 TNMD TNNT2 TNRC18 TNRC6C TNS4 TOB2 TOE1 TOM1L2 TOMM20 TOMM40L TOP2A TOPBP1 TOPORS TOR2A TP73 TPBGL TPH2 TPRKB TPRN TPT1 TRABD2A TRAF3IP3 TRAF4 TRAIP TRAPPC13 TRAPPC2L TRAPPC5 TRARG1 TRIM14 TRIM25 TRIM32 TRIM36 TRIM46 TRIM63 TRIM66 TRIM8 TRIM9 TRIT1 TRMT11 TRMT2B TRMT61A TRNAU1AP TRPM3 TRUB1 TRUB2 TSC22D2 TSG101 TSHZ2 TSKU TSLIG3B TSPAN2 TSPO TSPOAP1 TSSC4 TTC12 TTC39C TTC7A TTF1 TTF2 TTLL11 TTPAL TUBA8 TUBB1 TUBG1 TUBGCP3 TULP1 TUT7 TXNDC17 TXNL4B UACA UBA2 UBA7 UBAC1 UBAP1 UBAP2 UBASH3A UBASH3B UBE2D3 UBE2E1 UBE2J2 UBE2Z UBE3B UBFD1 UBIAD1 UBL3 UBOX5 UBR5 UBXN11 UBXN7 UCP3 UGGT1 UGT8 UHRF2 UNC13A UNC13B UNC13C UNC45B UNC5A UNC93A UNCX UPB1 URGCP UROC1 USE1 USH1G USP14 USP30 USP37 USP44 USP8 UTP11 UTP15 UTP6 UTS2 UVRAG UVSSA UXS1 VAMP7 VASH2 VAX1 VAX2 VDAC2 VDAC3 VGLL1 VHL VIL1 VIP VMA22 VPS13A VPS16 VPS25 VPS26C VPS37B VPS51 VSIG10 VSIG10L2 VWA5B2 VWC2 VWF WASF3 WASHC3 WDHD1 WDR11 WDR17 WDR41 WDR53 WDR55 WDR70 WDR72 WDR81 WDR89 WHAMM WIZ WLS WNK2 WNK4 WNT3 WNT3A WNT9B WRAP73 WSB1 XAB2 XDH XG XKR6 XPA XPO1 XPO5 YEATS4 YIPF6 ZAR1 ZBTB16 ZBTB18 ZBTB26 ZBTB3 ZBTB40 ZBTB48 ZBTB49 ZBTB7C ZC3H7B ZCCHC14 ZCCHC17 ZDHHC1 ZDHHC22 ZFAND2A ZFP36L1 ZFPM2 ZFX ZFYVE21 ZGPAT ZIC1 ZIC3 ZMAT2 ZMYM3 ZMYM4 ZNF281 ZNF318 ZNF326 ZNF414 ZNF503 ZNF512B ZNF592 ZNF593 ZNF598 ZNF618 ZNF639 ZNF804A ZNF804B ZNF839 ZNRF3 ZP2 ZSWIM5 ZSWIM7 ZWILCH ZYG11B

Column: 12864_2024_10573_MOESM1_ESM.xlsx-b_GEN_IDs-TES_Navajowhite2
Genes (44): ABCD3 ADGRL2 ADGRL4 AGL AK5 AKNAD1 B3GALT2 CCDC18 CDCP2 COL24A1 COP1 DMAP1 DNAI3 DNAJB4 EEIG2 ERI3 EVI5 FNDC7 GCLM GLMN GRM7 HYI IPO13 KDM1B KIF14 LRRC42 MCOLN3 MED8 MIGA1 MPL ODF2L ODR4 PAQR7 PIGK RPAP2 RTEL1 SPATA1 ST6GALNAC5 STXBP3 TCEANC2 TRH TTC39A VAMP4 WDR47

Column: 12864_2024_10573_MOESM1_ESM.xlsx-b_GEN_IDs-TES_Antiquewhite4
Genes (30): ATP6V1G3 COL11A1 COLGALT2 CRB1 CYTIP DDX49 DPH5 EEF2 FA2H GPSM2 HEBP2 HENMT1 KCNT2 KXD1 KYAT3 MPV17L2 MRPS14 PTPRC RNF2 RPL5 RTCA S1PR1 SERPINC1 SLC25A24 SLC44A3 SNX7 TRMT13 TRMT1L UCHL5 YTHDF2

Column: 12864_2024_10573_MOESM1_ESM.xlsx-b_GEN_IDs-TES_Steelblue
Genes (79): ABCB11 AOX1 ASPA ATG9A B3GALT1 BBS5 CARF CCDC141 CCNYL1 CDH8 CERS6 CHN1 CHRNA1 CMKLR2 COL5A2 CREB1 CWC22 DCAF17 DHX40 DIP2A DLX1 DLX2 FAM117B FASTKD2 G6PC2 GAD1 GHRH HECW2 HIBCH HOXD13 IBTK IFNG ITGA4 ITGA6 ITPRID2 KANSL1L KCNA3 LRP2 MAP3K19 MCM6 METTL21A METTL5 MFSD6 MORF4L1 MRAS MTX2 MYO3B NCKAP5 NDUFS1 NIF3L1 NRAS NXPH2 ORMDL1 OSGEPL1 PDE6G POU6F1 PRDM12 PSMD14 RCC1L RFTN2 RHOD SCN2A SCTR SESTD1 SLC12A9 SLC25A12 SLC40A1 SLC4A10 SLC51B SMARCC1 SPC25 STAT1 STK17B STRADB SUMO1 TMEM163 TMEM177 TMEM237 TYW5
